Paper: PMC12654264
Source: Rummagene, which extracts columns of genes from supplementary tables. Genes are given as human symbols even where the study used another organism, and not in the table's order.

Column: micromachines-16-01237.nxml-Table_1-Element_2
Genes (8): C12orf57, C2, C3, C4A, C5, C6, C7, C9
